Paper: PMC8001425
Source: Rummagene, which extracts columns of genes from supplementary tables. Genes are given as human symbols even where the study used another organism, and not in the table's order.

Column: animals-11-00739.nxml--Item
Caption: In the cecal mucosa, as shown in **Table 6**  Relative expression of the Nrf2/ARE pathway genes in cecal mucosa of 42-day-old broilersCecaGenes 1Nrf2Keap1CATSOD1XORGPX2GPX7HMOX1NQO1GSTGSRPRDX1TXN
Genes (11): XDH, TXN, CAT, GPX7, GPX2, GSR, PRDX1, NQO1, KEAP1, SOD1, HMOX1
